Paper: PMC8728066
Source: Rummagene, which extracts columns of genes from supplementary tables. Genes are given as human symbols even where the study used another organism, and not in the table's order.

Column: main.nxml--Gene_Name
Caption: for each gene have been provided in Supplementary Table 2. Different sets of primers (**Table 1**)  Primer detailsMAPK3ReversePCNACASP3FASLGRUNX2ESR2ADCY1BGLAPCYCSEGR-2NFATC1CREB1ACTB
Genes (12): CASP3 MAPK3 ACTB RUNX2 ADCY1 CREB1 PCNA ESR2 NFATC1 FASLG BGLAP CYCS
